Paper: PMC12337709 (part 2 of 9)
Gene lists read by software from the paper's tables and supplementary files (Rummagene). Names were converted to human gene symbols, whatever the organism studied; row order is not kept.

Column: mmc2.xlsx-Cluster_3-Unnamed_1
Genes (1325): AACS, AARSD1, ABCC1, ABCC4, ABCE1, ABI2, ABRAXAS1, ACAP1, ACAT1, ACAT2, ACOT7, ACOT9, ACP1, ACTG1, ACTR6, ADARB1, ADD1, ADD3, ADGRA3, ADIPOR2, ADK, ADNP2, ADSL, ADSS1, AFF2, AFTPH, AGFG1, AGO2, AGPAT5, AHCY, AIG1, AIMP1, AKAP1, AKAP11, ALDH18A1, ALDH5A1, ALYREF, ANAPC10, ANKIB1, ANKRD10, ANKRD27, ANKRD33B, ANKRD39, ANKRD44, ANKRD52, ANP32A, ANP32B, ANP32E, AP1G1, AP1S1, AP3S2, APBB1IP, API5, ARF6, ARFGEF2, ARFIP1, ARGLU1, ARHGAP15, ARHGAP24, ARHGAP45, ARHGDIB, ARHGEF12, ARHGEF6, ARID1A, ARID1B, ARID2, ARID4B, ARL1, ARL15, ARL6IP4, ARL9, ARMC1, ARMC8, ASAP1, ASF1A, ASPG, ASXL2, ATE1, ATF1, ATF2, ATIC, ATL2, ATOSA, ATP1B3, ATP2A3, ATP5MC3, ATP5MG, ATP9B, ATRIP, ATRX, ATXN10, ATXN7, AVEN, AZI2, B3GNT2, B4GALT6, BACH2, BANK1, BANP, BAZ1A, BAZ1B, BCAS3, BCAT1, BCKDHB, BCL11A, BCL7A, BCLAF3, BCR, BEND3, BHLHE41, BICD2, BICRAL, BIN1, BIRC6, BLK, BLTP1, BLTP3B, BLVRA, BMF, BMPR2, BMS1, BOK, BPNT1, BRCA2, BRD1, BRF1, BRSK1, BTAF1, BTBD1, BTF3, BTF3L4, BTG1, BTK, BTRC, C11orf58, C12orf57, C1D, C1QBP, C21orf91, C22orf39, C2CD2L, C2CD5, CACUL1, CAPRIN1, CAPZA1, CAPZA2, CAPZB, CARD11, CARHSP1, CARMIL2, CARNMT1, CASP3, CBLB, CBX3, CBX7, CCDC134, CCDC186, CCDC43, CCDC50, CCDC69, CCDC85C, CCDC88C, CCDC91, CCNC, CCND2, CCND3, CCNT2, CCNY, CCSER1, CCSER2, CCT2, CCT3, CCT5, CCT6A, CCT7, CCT8, CCZ1, CD1C, CD38, CD72, CD79B, CD81, CDC14A, CDC27, CDC40, CDC42SE2, CDC5L, CDK11B, CDK14, CDK19, CDK5RAP2, CDKAL1, CDR2, CEBPZ, CEP290, CEP85L, CEPT1, CFDP1, CHCHD10, CHD1, CHD2, CHD4, CHD9, CHIC1, CHID1, CHMP4B, CHMP7, CHORDC1, CHST10, CHST15, CHURC1, CLASP1, CLCN3, CLK4, CMSS1, CNN2, CNOT1, CNOT2, CNOT6, CNTRL, COG5, COPS2, COPS9, COQ4, CORO7, COX5A, COX6C, COXFA4, CPE, CRAMP1, CRIP1, CRK, CSK, CTBP1, CTCF, CTDP1, CTDSPL2, CUL3, CUL5, CWF19L2, CXCR4, CXCR5, CYB561A3, CYB561D2, CYBB, CYFIP2, CYRIB, CYTIP, DAPP1, DARS1, DAZAP1, DBF4, DBNL, DCBLD2, DCP1B, DDX10, DDX18, DDX19B, DDX24, DDX31, DDX46, DDX52, DEF6, DEK, DENND5B, DESI2, DGCR8, DGKD, DHRSX, DHX15, DHX29, DHX36, DHX37, DICER1, DIDO1, DIS3L, DISP1, DKC1, DMXL1, DNAJB6, DNAJC1, DNAJC15, DNAJC18, DNAJC2, DNMT1, DNMT3A, DNTTIP2, DOCK2, DOCK7, DOCK8, DOK1, DOK3, DPF3, DPH6, DPYD, DPYSL2, DTNBP1, DTX1, DUSP10, DUSP22, DYRK1A, DYRK2, EBAG9, EBF1, EBNA1BP2, EDARADD, EDC3, EEA1, EED, EEF1A1, EEF1B2, EEF1D, EEF1E1, EEF1G, EEF2, EEIG1, EHBP1, EHD3, EHMT1, EIF1AX, EIF2AK3, EIF2AK4, EIF2S3, EIF3A, EIF3B, EIF3D, EIF3E, EIF3F, EIF3G, EIF3H, EIF3I, EIF3K, EIF3L, EIF3M, EIF4B, EIF4G3, EIF4H, EIF5A2, EIPR1, ELF1, ELK3, ELMO1, ELOB, ELOVL5, ENO1, ENY2, EP400, EPC1, EPC2, EPS15, ERCC6, ERGIC1, ERH, ERN2, ERO1B, ERP44, ESRRG, ESYT1, ESYT2, ETNK1, ETS1, EVI2A, EVL, EXOC2, EXOC6, FAM107B, FAM133B, FAM184A, FAM222B, FAM241A, FAM53A, FAM53B, FAR2, FBXO32, FBXO34, FBXO38, FEZ2, FGD3, FGFR1OP2, FGGY, FHIT, FKBP3, FKBP4, FLI1, FLVCR1, FNBP4, FOXK2, FOXN3, FOXO1, FOXP1, FUBP1, FUBP3, FUNDC1, FUT8, FYTTD1, FZR1, G2E3, G3BP1, GABPA, GALNT2, GAR1, GARNL3, GCC2, GFOD1, GFPT2, GGPS1, GLB1, GLCCI1, GLIPR2, GLRX3, GLT1D1, GMDS, GMFB, GMIP, GNAI1, GNB4, GNE, GNL3, GNPTAB, GOLGA1, GPATCH11, GPATCH2, GPHN, GPR132, GPR18, GRAMD4, GRAPL, GRK2, GRK4, GTF2F2, GTF2H1, GTF2H5, GTF3A, GTF3C6, GTPBP4, H3-5, HBS1L, HCLS1, HDAC11, HDAC2, HDAC9, HDGF, HDGFL3, HEATR5B, HELLS, HEMK2, HERPUD2, HEXB, HHEX, HIPK3, HIVEP2, HIVEP3, HLCS, HMCES, HMGB1, HMGCR, HMGCS1, HMGN1, HMGN4, HMGXB4, HNRNPA1, HNRNPA2B1, HNRNPA3, HNRNPAB, HNRNPH1, HNRNPH3, HNRNPK, HNRNPL, HNRNPM, HNRNPR, HNRNPU, HPS3, HSP90AB1, HSPE1, HTD2, HTRA2, HTT, HVCN1, IARS1, IDE, IFT80, IGF2BP3, IKZF1, IKZF3, IMMP2L, IMPDH2, INO80, INSIG2, INTS13, INTS2, IP6K2, IPO7, IPPK, IQGAP3, IRAG2, IRF4, IRF5, ITGA4, ITPKA, ITPR1, ITPR3, ITPRIP, IWS1, JAK3, JPT1, KAT6A, KCNK7, KCNQ5, KCTD12, KDM4B, KDM5A, KHDRBS1, KIAA0040, KIDINS220, KIF21B, KIFBP, KLF13, KLHDC1, KLHL14, KLHL2, KLHL6, KLHL9, KMT2A, KMT5B, KPNB1, KRIT1, LAMC1, LAMP3, LAP3, LARP1, LARP7, LARS1, LARS2, LAT2, LBR, LDHB, LDLRAD4, LEMD2, LEMD3, LIMD2, LMBR1, LMNB2, LNX2, LONP2, LPAR5, LPCAT1, LPXN, LRBA, LRP12, LRP8, LRPPRC, LRRC28, LRRC8B, LRRFIP1, LSM14A, LTN1, LTO1, LUC7L, LUC7L2, LUC7L3, LYAR, LYN, MAD1L1, MAK16, MAP2K3, MAP3K1, MAP3K4, MAP3K7, MAP4K3, MAP9, MAPK4, MAPK8IP3, MARCHF5, MARCHF6, MARCHF7, MAST4, MATR3, MBD2, MBD5, MBNL2, MBOAT1, MBOAT2, MBP, MCPH1, MDM4, MDN1, MEAF6, MED13L, MED27, MED29, MEF2A, MEF2C, MEF2D, METAP1, METTL14, METTL16, METTL24, MGMT, MIB1, MICAL1, MICU2, MIPEP, MKLN1, MLLT1, MNAT1, MND1, MORC1, MORF4L2, MPC1L, MPHOSPH10, MRAS, MRPL1, MRPL21, MRPL35, MRPL44, MRPL57, MRPL9, MRPS15, MRPS2, MRPS21, MRPS31, MSI2, MSL1, MSMO1, MT-ATP6, MT-ATP8, MT-CO1, MT-CO2, MT-CO3, MT-CYB, MT-ND1, MT-ND2, MT-ND3, MT-ND4, MT-ND4L, MT-ND5, MT-ND6, MTA1, MTA3, MTF2, MTHFD1L, MTMR1, MTMR12, MTMR8, MTPAP, MTPN, MTUS1, MVB12B, MYBBP1A, MYC, MYCBP, MYCBP2, MYH9, MYL12B, MYL6, MYLIP, MYO18B, MYO1C, MYO1G, MYO5A, MZB1, N4BP1, N4BP2, NAA15, NAA16, NAA25, NACA, NAIF1, NAP1L1, NAP1L4, NASP, NBAS, NBEAL1, NBL1, NCK1, NCOA1, NCOA2, NCOA3, NCOA7, NCOR1, NDE1, NDUFAF3, NDUFAF8, NDUFV2, NEDD8, NEDD9, NEIL1, NEK7, NELFA, NEMF, NF1, NFATC1, NFATC3, NHERF1, NIBAN1, NIP7, NKAPL, NKIRAS2, NLK, NLN, NLRC3, NME2, NMRK2, NMT2, NOL10, NOL11, NOL7, NOL8, NOL9, NOLC1, NONO, NOP14, NOP53, NOP56, NOP58, NPM1, NR3C2, NRK, NSA2, NSD1, NSMAF, NSRP1, NT5C2, NT5C3A, NT5DC1, NUCKS1, NUCLEOLIN, NUDT16L1, NUP210, NUP214, NUP88, OAT, OBI1, OGA, OLA1, OPA1, ORC5, OSBPL1A, OSGIN2, OTUD6A, OXCT1, OXR1, P2RX5, P2RX7, P2RY8, PA2G4, PABIR3, PAG1, PAIP2B, PAK2, PALD1, PAN3, PARN, PARP1, PAX5, PBRM1, PCK2, PCM1, PCMTD1, PCNT, PDAP1, PDCD4, PDE3B, PDE4D, PDE7A, PDK3, PDS5A, PDS5B, PDSS2, PEBP1, PELI3, PFDN4, PGLS, PHB2, PHF14, PHF3, PHIP, PHLPP1, PHTF2, PI4K2B, PI4KA, PICALM, PIGBOS1, PIK3AP1, PIK3CB, PIK3CG, PIK3R1, PIK3R4, PIK3R6, PINX1, PLAGL1, PLCG2, PLCL2, PLD4, PLEKHA1, PLEKHA2, PLEKHA8, PLEKHO1, PLP2, PMPCB, PNISR, PNN, PNO1, POC1B, POLA1, POLD4, POLE3, POLL, POLR1D, POLR2B, POLR3A, POMP, POU2AF1, PPAT, PPIA, PPIF, PPIG, PPIH, PPIL1, PPIL4, PPIP5K2, PPM1B, PPM1L, PPP1CC, PPP1R12A, PPP1R16B, PPP1R2, PPP2CA, PPP2R2D, PPP2R5C, PPP2R5E, PPP3CA, PPP4R1, PPTC7, PRCP, PRDM2, PREP, PRKACB, PRKCB, PRKCQ, PRKD1, PRKD3, PRMT2IP, PRMT3, PRP4K, PRPF38B, PRPSAP2, PRRC2B, PRRC2C, PRTFDC1, PSEN1, PSMB1, PSMB2, PSMC3, PSMG4, PSPC1, PTCH1, PTDSS1, PTEN, PTMA, PTP4A2, PTPN7, PTPRJ, PTRH2, PUM1, PXYLP1, QTGAL, QTMAN, RAB11A, RAB39B, RAB6A, RAB9A, RABGAP1L, RABGGTB, RAC2, RACK1, RAD50, RAD51B, RAI1, RALBP1, RALGAPA1, RAMAC, RAN, RANBP1, RAP1GDS1, RASA3, RASAL1, RASAL2, RASAL3, RASGRP3, RBBP4, RBBP8, RBM10, RBM17, RBM19, RBM23, RBM24, RBM25, RBM26, RBM3, RBM33, RBM34, RBM38, RBMXL1, RBMXL3, RC3H1, RCN2, RCOR3, RCSD1, REEP3, REL, REPS1, RERE, REXO4, RFC1, RFC2, RFC5, RFTN1, RFXAP, RHOF, RHOH, RIC8B, RIF1, RILPL2, RIPOR2, RNF130, RNF141, RNF145, RNF152, RNF166, RNF223, RNMT, RNPC3, ROCK2, RPF2, RPL10A, RPL11, RPL12, RPL13, RPL14, RPL15, RPL17, RPL18A, RPL19, RPL21, RPL22, RPL22L1, RPL23, RPL24, RPL26L1, RPL27, RPL27A, RPL29, RPL3, RPL30, RPL31, RPL32, RPL34, RPL35, RPL35A, RPL36, RPL36AL, RPL37, RPL37A, RPL38, RPL39L, RPL4, RPL5, RPL6, RPL7, RPL7A, RPL8, RPL9, RPLP0, RPLP1, RPLP2, RPS10, RPS11, RPS12, RPS13, RPS14, RPS15, RPS15A, RPS16, RPS17, RPS2, RPS20, RPS21, RPS23, RPS24, RPS26, RPS27A, RPS28, RPS29, RPS3, RPS3A, RPS4Y1, RPS6, RPS6KA1, RPS6KA6, RPS7, RPS8, RPSA2, RRAS, RRP15, RRP1B, RSRC1, RTF1, RUFY1, RUVBL1, RWDD1, S1PR1, SAP30L, SASH3, SCAF11, SCAF8, SCAPER, SCFD1, SDE2, SEC11A, SEMA4D, SENP6, SEPTIN2, SEPTIN5, SEPTIN6, SEPTIN7, SEPTIN9, SERBP1, SESN1, SET, SETBP1, SETD1A, SETX, SF3A2, SF3B3, SFPQ, SFSWAP, SFT2D1, SGF29, SH2D6, SH3BGRL, SH3BP2, SH3GL1, SH3KBP1, SHLD2, SHOC2, SIAH2, SIKE1, SINHCAF, SLAMF1, SLC12A4, SLC20A2, SLC23A1, SLC24A4, SLC25A12, SLC25A16, SLC25A24, SLC25A3, SLC25A36, SLC25A5, SLC37A4, SLC38A1, SLC39A10, SLC41A2, SLC4A7, SLC9A7, SLC9A8, SLK, SLTM, SMAP1, SMARCAD1, SMARCE1, SMC3, SMC4, SMG6, SMIM14, SMIM19, SMS, SNAP91, SNRNP25, SNRNP35, SNRPD1, SNRPD2, SNRPE, SNRPF, SNRPN, SNX25, SNX29, SOCS6, SOX4, SOX5, SP3, SP4, SPATS2L, SPC25, SPOP, SPRED2, SPRY2, SPTAN1, SPTBN1, SRBD1, SREBF2, SREK1, SRPK2, SRSF1, SRSF10, SRSF11, SRSF3, SS18, SSB, SSBP1, SSBP3, ST3GAL2, ST3GAL5, STAG1, STAMBPL1, STAT4, STIM2, STK17A, STK3, STK38, STK38L, STMN1, STRAP, STRBP, STRN, STT3B, STX7, SUCLG2, SUDS3, SUMO2, SUN2, SUPT3H, SUPT4H1, SUPT6H, SUSD3, SUSD6, SWAP70, SYK, SYNCRIP, SYT11, SYTL1, SZRD1, TAF1, TAF15, TAF2, TAF3, TAF8, TAGAP, TARDBP, TASP1, TBL1X, TBL1XR1, TCEA1, TCERG1, TCF12, TCF20, TCF3, TCOF1, TCP1, TCTN1, TCTN3, TET1, TEX10, TEX2, TEX9, TFDP2, TGFBR2, TGS1, THEMIS, THOC7, THRAP3, THYN1, TIMCC, TIMM10, TIMM10B, TIMM13, TLK1, TLR2, TLR7, TMCC3, TMEM120B, TMEM131, TMEM131L, TMEM135, TMEM138, TMEM192, TMEM245, TMEM263, TMEM64, TMEM87A, TMX3, TNFRSF13C, TNIK, TNPO3, TNRC6A, TNRC6B, TNRC6C, TOMM20, TOMM5, TOMM70, TOP2B, TOX, TP53BP1, TPD52L2, TPP2, TPR, TPT1, TRA2A, TRAF3IP3, TRAF5, TRAPPC12, TRDMT1, TRIB2, TRIP4, TRMT6, TRRAP, TSNARE1, TSPAN4, TSPAN5, TTC27, TVP23A, TXLNG, U2AF1, U2SURP, UBA52, UBAC2, UBE2E1, UBE2H, UBE2J1, UBE2K, UBE2O, UBE2V1, UBE2V2, UBE2W, UBE3A, UBR1, UBR2, UBR5, UCHL3, UHMK1, UNC119B, UPF3B, UQCRHL, URI1, URM1, USP10, USP15, USP16, USP3, USP34, USP4, USP45, USP7, USPL1, UST, UXS1, VAMP7, VAPA, VAV2, VAV3, VGLL4, VOPP1, VPREB3, VPS26C, VPS33B, VPS35L, VPS41, VRK1, WASF2, WASHC1, WBP11, WBP1L, WDFY4, WDR3, WDR43, WDR82, WIPF1, WTAP, WWOX, XPC, XPO4, XRCC5, XRN2, YBX1, YEATS2, YTHDC1, YWHAB, YWHAH, YWHAZ, YY2, ZBTB1, ZBTB33, ZBTB35, ZBTB38, ZC3H12D, ZC3H13, ZC3H15, ZC3H18, ZCCHC7, ZDHHC18, ZDHHC8, ZEB1, ZFAT, ZFX, ZFYVE26, ZMYND11, ZMYND8, ZNF217, ZNF236, ZNF280D, ZNF318, ZNF384, ZNF407, ZNF423, ZNF516, ZNF593, ZNF608, ZNF704, ZNF706, ZNF827, ZNRF1, ZNRF2, ZRANB2, ZZZ3

Column: mmc2.xlsx-Cluster_4-Unnamed_1
Genes (617): ABHD4, ABRACL, ACBD5, ACER3, ACSS2, ACTB, ACTG1, ACTN1, ADAM17, ADCY1, ADSS1, AGPS, AK2, AKT1, ALDOC, ANKRD10, ANKRD13C, ANO3, ANO5, ANP32B, AP2B1, ARHGAP45, ARHGDIB, ARHGEF12, ARHGEF3, ARID3A, ARID4A, ARNT, ASAP2, ASH1L, ASPH, ASXL2, ATF4, ATL2, ATP2A3, ATP2C1, ATP6V0A1, ATP6V1G1, ATRX, ATXN7, AVEN, B2M, BACE2, BAG5, BAK1, BATF3, BBOX1, BCL2L1, BCL2L10, BDP1, BIN2, BLCAP, BLTP1, BMPR2, BNIP2, BOD1L1, BOK, BORCS6, BPTF, BUD31, C5orf15, C5orf24, CACNA1C, CACTIN, CACUL1, CALCRL, CALM1, CAPZA2, CARMIL1, CASC3, CASP3, CAT, CBX3, CCN1, CD63, CD99, CDC34, CDC37, CDC42BPB, CDC42EP1, CDK2AP2, CDYL2, CHD4, CHD9, CHN2, CHST9, CHUK, CHURC1, CIB1, CISH, CLEC16A, CLOCK, CLTB, CMIP, CNN2, CNOT11, CNST, COMMD2, COPS9, CORO1C, COX17, CREB3, CREG1, CRLF3, CSK, CSRP1, CST7, CSTA, CTBP1, CTBP2, CTDSPL, CTTN, CYBA, DAB2IP, DAZAP2, DCAF5, DCTN6, DDA1, DDC, DEF6, DEK, DENND2A, DIAPH2, DICER1, DNAJB4, DNAJC15, DNASE1L3, DOCK1, DOK2, DOT1L, DPP10, DSE, DUSP22, DYNC1H1, DYNLT1, DYRK1A, ECM1, EEA1, EHD4, EIF1, EIF1B, EIF2AK2, ELAVL1, ELOVL5, EML1, ENSA, EP300, EPB41, EPC1, ERGIC2, ESD, ESYT2, EXOC3, EXOC4, EXOC5, EXOC6, F10, F2RL3, FAM117A, FAM133B, FAM32A, FAM53B, FANCD2, FBXL4, FBXO22, FBXO46, FERMT3, FGD3, FGD6, FLI1, FNDC3A, FOXG1, FOXJ3, FOXK1, FRMD4B, FRYL, FSTL1, FXYD6, FYB1, FYTTD1, G3BP2, GAB3, GABARAPL2, GALNT7, GATA3, GCC2, GJA3, GLRX3, GLYR1, GMPR2, GNAL, GNAQ, GNAS, GNB4, GNG2, GOPC, GP1BB, GP5, GP9, GPBP1L1, GRK2, GSK3A, GSN, GTF2B, H1-0, H1-10, H3-3B, H3-5, H3C10, HBEGF, HDAC9, HECA, HECTD1, HERC1, HERC4, HEXIM1, HIPK1, HIVEP2, HNRNPAB, HNRNPD, HNRNPDL, HPSE, HSF1, HTATIP2, HTR1B, HTR2A, HYCC1, IBTK, IFI6, IL1RAP, ILK, INF2, ING3, INPP4B, INPP5A, INTS13, IP6K2, IQGAP3, IRF2, IRF7, ITGA2, ITGA2B, ITGA6, ITGAV, ITGB1, ITGB3, ITM2A, ITM2B, ITPKB, ITPR2, ITPRID2, JADE1, JAK2, JAKMIP1, KALRN, KAT6A, KCNMA1, KDM5A, KIAA1671, KIDINS220, KLC1, KLF6, KLHL24, KLHL6, KMT2A, KMT2C, KMT5B, LAMTOR5, LARP7, LCOR, LDB1, LEMD2, LETM1, LHFPL3, LIMD2, LIMS1, LONRF2, LPGAT1, LPP, LRCH2, LRPAP1, LRRFIP1, LSM3, LUC7L, LUC7L3, LUZP1, MACF1, MACO1, MACROH2A1, MAF1, MAFK, MAL, MAP1LC3B, MAPRE2, MBD2, MBNL1, MCL1, MCU, MEA1, MEF2A, MEF2C, MEIS1, MESD, METAP2, MFSD2B, MGA, MICU2, MKLN1, MKNK2, MLXIP, MOB2, MOB3A, MORC4, MORF4L2, MPL, MRPL1, MRPS26, MRTFA, MRTFB, MT-ND1, MT-ND2, MTF2, MTMR6, MXD4, MYCT1, MYH9, MYL12A, MYL12B, MYLK, NAA16, NBEAL2, NCK1, NCOA6, NCOA7, NDUFA13, NFE2, NHLRC2, NKAIN3, NKAPL, NKTR, NPTN, NR3C1, NRP1, NT5C3A, NUAK1, NUB1, NUMB, OCRL, OGA, OSMR, OTUD4, PALM2AKAP2, PAN3, PARP12, PARP8, PARVB, PAXBP1, PBX1, PCDHGC3, PCF11, PCGF5, PDCD10, PDE3B, PDE4D, PDGFB, PDIA5, PDLIM1, PDPK1, PFDN2, PFDN5, PGGT1B, PGLS, PHF2, PHF3, PIK3CA, PIK3R2, PIM1, PIN1, PIN4, PLCB1, PLCB4, PLCG2, PLEK, PLEKHB2, PLEKHO2, PLS3, PLVAP, PMP22, PNRC1, PODXL, POLD4, POLDIP3, PPM1D, PPM1E, PPP1CB, PPP1R12A, PPP1R2, PPP1R3C, PPP2R5E, PPP4R3A, PRKD1, PRPF39, PRPF6, PRR14L, PRRC2C, PSMB5, PSMD7, PSMD9, PSME4, PTAFR, PTBP1, PTP4A1, PTPN11, PTPRA, PTPRJ, PTPRM, PUM2, QTGAL, R3HDM4, RAB11FIP5, RAB1B, RAB33A, RAB35, RAB5A, RAB7A, RAC2, RALBP1, RALGAPA1, RALGAPB, RAMP3, RAP1B, RAPGEF2, RASA3, RB1CC1, RBBP6, RBM23, RBM25, RBM26, RBM33, RBM38, RBPMS2, RCHY1, RCOR3, REEP1, REEP5, REXO1, RGS18, RGS19, RHOF, RNF13, RPS11, RPS15, RSBN1L, RSF1, RSRC2, RSRP1, RSU1, RTF2, S100A10, S1PR1, SAP30BP, SARNP, SBDS, SCAF4, SDE2, SEL1L, SEL1L3, SELENOS, SEMA5B, SEPTIN6, SERINC1, SERPINB11, SF3B6, SFT2D1, SGK1, SH2B3, SH2D6, SH3BGRL, SHROOM2, SIRT1, SKP1, SLC18A2, SLC25A16, SLC35F5, SLC44A1, SMAD5, SMARCA2, SMDT1, SMIM7, SMURF2, SNAP23, SNAP29, SNCAIP, SNRK, SNRNP27, SNW1, SNX12, SNX13, SOD1, SOD2, SPEN, SPIN1, SPNS2, SPTY2D1, SRPK2, SSBP3, STAG1, STIM1, STK26, STX17, SUDS3, SUMO1, SUMO2, SUN1, SUSD1, SVIL, SYDE1, SYNE3, SYNM, SYTL2, SYTL3, TACC3, TAGLN2, TAL1, TAOK3, TAPT1, TARDBP, TBXAS1, TCF7L2, TENT5D, TESC, TET1, TFB2M, TFPI, TGFB1, TGFBR2, TIMP3, TLK1, TLN1, TMBIM1, TMEM14C, TMEM184B, TMEM50A, TMEM59, TMF1, TMSB4X, TNFRSF1B, TNIK, TNRC6C, TOB1, TOB2, TOR1AIP1, TOR4A, TPH1, TPM1, TPR, TRAF3IP3, TRIP11, TRMT10C, TRPC3, TRPS1, TSC22D1, TSPAN7, TTLL12, TUBA1A, TUBB1, TWF2, UBB, UBE2B, UBE2D3, UBE2H, UBE2N, UBE2Q1, UBE2R2, UBE2V2, UBN2, UBR2, UBR5, UBR7, UPF2, UPF3B, USP33, USP48, USP6NL, USP8, UST, UTRN, UVSSA, VAPB, VASP, VAV3, VCL, VDAC2, VPS13A, VPS13D, VPS4B, WASF2, WBP1, WBP4, WDR26, WDR44, WDR5B, WTAP, YBX3, YWHAB, YWHAZ, YY2, ZBTB34, ZC3H8, ZDHHC14, ZFX, ZMPSTE24, ZNF518A, ZNF518B, ZNRF1, ZYX, ZZZ3

Column: mmc2.xlsx-Cluster_5-Unnamed_1
Genes (599): A4GALT, ABCD2, ABCG1, ABRACL, ACOX1, ACSL1, ACTB, ACTG1, ACTN1, ACTR2, ACTR3, ADAM28, ADCY7, ADD1, ADRB2, AFF4, AFTPH, AGFG1, AKT1, ALOX5, AMBRA1, ANKRD11, ANKRD12, ANKRD44, ANO5, ANP32A, ANTXR2, ANXA1, ANXA11, APLP2, APPL1, ARF1, ARFGAP3, ARFGEF1, ARFIP1, ARHGAP10, ARHGAP15, ARHGAP27, ARHGAP29, ARHGAP30, ARHGDIB, ARHGEF18, ARHGEF6, ARID3A, ARID4A, ARID4B, ARL6IP1, ARL6IP5, ARPC2, ARRB1, ARSB, ASNS, ATAD2B, ATF2, ATF3, ATF6, ATP11A, ATP1B1, ATP2A2, ATP2A3, ATP9B, ATXN7, ATXN7L1, AVEN, AZI2, AZIN1, BANK1, BASP1, BAZ1A, BCAS3, BICD2, BIRC2, BMPR2, BNIP3L, BRAF, BRWD1, BRWD3, BST1, BTBD9, BTRC, C21orf91, C5AR1, CACUL1, CAMK1D, CAP1, CARD9, CARS1, CAST, CCL4, CCL5, CCNDBP1, CCNL1, CCNY, CCPG1, CCS, CD44, CD48, CD81, CDC37, CDC42, CDC42SE2, CDK19, CDK5RAP2, CDKN1A, CEBPZ, CERT1, CHD1, CHD7, CHM, CHMP2A, CHMP4B, CHST13, CHSY1, CHTOP, CISH, CITED4, CMIP, CNN2, CNOT6L, COG5, COMMD1, COP1, COPA, CORO7, CPT1A, CRAMP1, CREM, CRISPLD2, CSF2RA, CSF3R, CSNK1A1, CSNK2A2, CSRNP1, CTSA, CUX1, CXCR1, CYB5A, CYBA, DACH1, DAXX, DAZAP2, DCAF1, DDIT4, DENND4A, DENND4C, DGKH, DHRSX, DIAPH2, DNAJB2, DNAJC1, DOCK8, DOK1, DPYD, DTX2, DUSP1, DUSP10, DUSP22, E2F3, ECM1, ECPAS, EHD3, EHD4, EIF2AK2, EIF4G2, ELF1, ELMO1, EML4, ENAH, EP300, EPB41, EPC1, ERP44, ESYT2, ETS2, EVI2A, EVL, EXOC2, EXOC3, FAM13B, FAM168B, FAM193A, FASN, FBXL5, FBXO22, FBXO33, FGD3, FGGY, FKBP5, FMNL1, FN1, FNDC3A, FNIP1, FOXK1, FOXK2, FOXN3, FRY, FSTL1, FYN, FYTTD1, G0S2, G3BP2, GAB3, GABARAPL1, GADD45B, GALNT1, GALNT7, GIGYF2, GIT2, GLG1, GLIPR2, GLRX, GMDS, GMFB, GNA13, GNB1, GNB4, GNG2, GNG7, GPD2, GPRIN3, GPX1, GRK4, GSDMA, GSK3A, GSTA2, GSTM2, GTF2H1, GYG1, HDAC7, HELZ, HERC3, HERC4, HES4, HEXIM1, HHEX, HIF1A, HIPK1, HIVEP2, HK1, HK2, HLX, HPCAL1, HS6ST1, HTR1F, HVCN1, IFIH1, IFNGR2, IFRD1, IKZF1, IL10RB, IL1R2, IL4I1, IL5RA, ILRUN, INPP4B, INVS, IPCEF1, IRF2, ITFG1, ITGB2, ITGB3, ITM2B, ITPKB, ITPRIP, ITSN2, JADE1, JAK1, JMJD1C, JUND, KANSL1, KANSL1L, KBTBD8, KDM2A, KDM4B, KDM4C, KDM7A, KIAA0319L, KIAA0930, KIAA1671, KIF13A, KLF13, KLF6, KLF7, KLHL6, KMT5B, KPNA4, KTN1, LASP1, LCOR, LCORL, LCP2, LDHA, LFNG, LMBRD1, LPCAT2, LRP1, LRRFIP1, LRRK1, LTA4H, LY96, LYN, LYSET, MADD, MAF1, MAMLD1, MAN1B1, MAP1LC3B, MAP2K3, MAP3K20, MAP3K5, MAPK11, MAPK4, MAPRE1, MARCHF6, MARCHF8, MAX, MBNL1, MCL1, MCTP2, MCU, ME1, MEF2A, MICAL2, MIER1, MINDY2, MITF, MKLN1, MMP9, MON2, MORC4, MRTFA, MXD4, MYD88, MYH9, MYL12B, MYO18B, MYO1F, N4BP1, NADK, NAV3, NBEAL2, NCOA2, NCOR1, NEDD4, NEK6, NFAM1, NFKB1, NOTCH1, NOTCH2, NR3C1, NRAS, NRK, NT5C3A, NUMB, NYX, OAZ1, OGA, OGDH, OMG, OSBPL8, OSTM1, OXSR1, PAN3, PAPSS1, PARP8, PCF11, PDE10A, PDE3B, PDE4B, PDE4D, PDLIM5, PDPK1, PEPD, PFKFB3, PFKP, PGAM1, PGD, PHKB, PHLPP1, PIK3AP1, PIK3CA, PIK3CB, PIK3CG, PIM1, PIP4K2A, PIP5K1B, PKLR, PLAU, PLCB2, PLK3, PMAIP1, PNPLA8, PPDPF, PPFIA1, PPM1A, PPM1B, PPM1D, PPP1CB, PPP2R2A, PPP2R2D, PPP2R5A, PPP2R5E, PPP3CA, PRELID3B, PRKACB, PRKCD, PRRC2C, PTGS2, PTPN22, PTPRA, PTPRC, PWWP2B, PXYLP1, QTGAL, RAB10, RAB11FIP4, RAB6A, RABGAP1L, RABGEF1, RAP1B, RAP2C, RAPGEF6, RASA2, RASA3, RASAL3, RASSF5, RB1, RBM33, RBM6, RC3H1, RELL1, REPS2, REV1, RGS19, RHOH, RIN2, RIOK3, RIPOR2, RLF, RNF11, RNF128, RNF130, RNF213, RNF34, ROCK1, RPS6KA1, RPS6KA2, RRAGD, RSAD2, RUBCNL, RYBP, S100A12, SAMSN1, SAP30L, SBNO1, SBNO2, SEC23B, SEC62, SEC63, SEPTIN5, SERINC1, SH2B3, SH2D6, SH3BP5, SH3KBP1, SHISA5, SIDT2, SKAP2, SLA, SLC10A7, SLC16A3, SLC2A14, SLC35D4, SLC35E2B, SLC7A6, SLC8A1, SLMAP, SMAD3, SNAP23, SNX10, SNX12, SNX29, SP4, SPEN, SPG21, SPI1, SPSB1, SPTAN1, SPTBN1, SRGN, SRPK2, ST6GAL1, STAG2, STARD8, STAT3, STAT5A, STIM1, STIM2, STK17B, STK26, STK40, STRN, STX11, STX2, STXBP1, STXBP5, SVIL, SWAP70, TAB3, TAGAP, TAGLN2, TALDO1, TAX1BP1, TBC1D15, TBC1D9B, TBK1, TCIRG1, TEC, TES, TET2, TF, TGFBR2, TGFBRAP1, TIAM1, TKTL1, TLE4, TLK1, TM9SF3, TMCC1, TMEM181, TMEM229B, TMEM248, TNFAIP3, TNFAIP8, TNFRSF21, TNFSF11, TNIP2, TOLLIP, TOP1, TOP2B, TOR1AIP1, TPM3, TPST1, TRAF2, TRAPPC10, TSN, TSPAN14, TTC3, TTC7A, TWF2, TXNL4B, UBALD1, UBE2W, UBN2, UBR3, UBR5, UBXN2A, UGP2, UNC119B, UNC93B1, USP22, USP25, USP3, USP4, USP47, USP6NL, UTRN, UVSSA, VAMP3, VAPA, VAV3, VCL, VDAC1, VPS13B, VPS13D, VPS4B, WBP2NL, WDR1, WDR26, WDR45B, WDR89, WIPF1, XPO6, XPR1, YIPF4, YME1L1, YPEL5, ZC3H12A, ZC3H12D, ZC3H3, ZCCHC2, ZDHHC20, ZEB1, ZFC3H1, ZFP36L1, ZFYVE21, ZNF407, ZNF516, ZRANB1

Column: mmc2.xlsx-Cluster_6-Unnamed_1
Genes (1050): A4GALT, ABCC4, ABCE1, ACAP1, ACAT1, ACO2, ACP1, ACTB, ACTG1, ACTR2, ACTR3, ACTR6, ADAM23, ADAM33, ADCY7, ADGRL3, AFF2, AFTPH, AGPS, AHCY, AHDC1, AIF1L, AIG1, AIMP1, AKT1, AKT3, ALYREF, AMOT, AMPD3, ANKRD39, ANP32B, ANP32E, ANTXR2, ANXA6, AP1S1, AP3S2, APBB1IP, APP, ARGLU1, ARHGAP1, ARHGAP15, ARHGAP24, ARHGAP45, ARHGAP5, ARHGAP6, ARHGDIB, ARHGEF26, ARHGEF6, ARID1B, ARL1, ARL6, ARPC2, ARPC4, ARSK, ASNS, ASPG, ATF4, ATG4A, ATIC, ATP1B3, ATP2B4, ATP5F1B, ATP5F1C, ATP5F1D, ATP5MC1, ATP5MC3, ATP5ME, ATP5MG, ATP5MJ, ATP5PB, ATP5PD, ATP5PF, ATP5PO, ATRX, ATXN2, ATXN3, AUTS2, B4GALT6, BACH2, BCL11A, BCLAF1, BCOR, BHLHE40, BHLHE41, BID, BLOC1S1, BMAL1, BMPR2, BMS1, BRD3, BRSK1, BTBD10, BTF3, BTF3L4, BTRC, BZW1, C11orf58, C12orf57, C1D, C1GALT1, C1QBP, C21orf91, C22orf39, C5orf24, C9orf72, CALCRL, CALM2, CAMK2G, CAMLG, CANX, CAPRIN1, CAPZA1, CARHSP1, CARMIL1, CASP8, CASS4, CBFA2T2, CBFB, CBX1, CBX3, CCDC50, CCDC6, CCDC88A, CCND1, CCND3, CCNG2, CCNI, CCNY, CCR6, CCR7, CCSER2, CCT2, CCT3, CCT5, CCT6A, CCT7, CCT8, CD3D, CD9, CDC27, CDC42SE2, CDCA7, CDIN1, CDK17, CDS2, CDV3, CEBPZ, CECR2, CENPX, CEP290, CEP83, CFAP20, CHCHD2, CHD4, CHD6, CHKA, CHM, CHRM2, CHRM3, CHURC1, CIAO1, CIAO2B, CIB1, CLNS1A, CNBP, CNOT9, CNTNAP2, CNTRL, COMMD3, COPA, COPS2, COPS9, CORO1C, COX14, COX5A, COX5B, COX6A1, COX6C, COX7A2, COX7B, COX7C, COXFA4, CPNE8, CPSF6, CSDE1, CSGALNACT2, CSK, CSNK1G2, CSNK2A1, CSNK2A2, CSRNP1, CTBP2, CTPS1, CUL1, CUL4B, CXCR4, CYFIP2, CYLD, CYRIB, DAPP1, DARS1, DBI, DCP2, DDX11, DDX19B, DDX24, DDX46, DEK, DENND1B, DESI2, DGCR6, DGKZ, DGLUCY, DHX37, DIP2C, DKC1, DLD, DMXL1, DNAAF9, DNAJA2, DNAJB14, DNAJC1, DNAJC2, DNAJC9, DNMT1, DNMT3A, DOCK3, DOCK5, DOCK8, DOCK9, DPP10, DRAP1, DSG2, DSTN, DUSP16, DUT, EBNA1BP2, EEF1A1, EEF1B2, EEF1D, EEF1E1, EEF1G, EEF2, EFTUD2, EHMT1, EIF1AX, EIF2S1, EIF2S2, EIF2S3, EIF3A, EIF3B, EIF3D, EIF3E, EIF3F, EIF3G, EIF3H, EIF3I, EIF3K, EIF3L, EIF3M, EIF4B, EIF4EBP2, EIF4G3, EIF4H, EIF5A2, ELF1, ELOB, ELOVL5, EMB, ENO1, ENY2, ERH, ESD, ESYT1, EVI2A, EXOSC1, F2RL1, FAHD2A, FAM135A, FAM149B1, FAM168A, FAM32A, FAM3C, FAM78A, FANCD2, FAR1, FARP1, FBP1, FBXO32, FBXW7, FGD4, FKBP1A, FKBP3, FMC1, FRYL, FSAF1, FUBP1, FYTTD1, G3BP1, GABPA, GABPB2, GAPDH, GAR1, GATA2, GDI1, GIT2, GLRX3, GLRX5, GLUD2, GLYR1, GMDS, GMPS, GNAI1, GNAL, GNE, GNL3, GOLIM4, GPATCH11, GPD1L, GPD2, GPM6B, GPR132, GPR137B, GPR141, GPR183, GPR82, GPRIN3, GPX1, GRAPL, GRSF1, GSAP, GSE1, GSN, GSPT2, GSTM2, GSTM3, GTF2F2, GTPBP4, H1-10, H2AJ, H2AZ1, H3-3B, H3-5, H3C10, HAS2, HCLS1, HDAC2, HDAC9, HDX, HELLS, HIGD1C, HIVEP1, HMBOX1, HMGB1, HMGB3, HMGN4, HMGN5, HNRNPA1, HNRNPA2B1, HNRNPA3, HNRNPAB, HNRNPH1, HNRNPH3, HNRNPK, HNRNPM, HNRNPR, HNRNPU, HOXA5, HOXA6, HOXA7, HOXA9, HP1BP3, HPF1, HSP90AB1, HSPD1, HSPE1, HTD2, HYPK, IAH1, ID2, IDH2, IFFO2, IFITM5, IKZF1, IKZF2, IL13RA1, IL21R, IL2RA, IL7R, ILF2, IMPDH2, INPP5B, INTS13, INTS9, IPO7, IPO9, ITGA4, ITGB2, ITM2B, ITPR1, ITPRIP, JAK1, JARID2, KCNE2, KCTD4, KDM1A, KDM2B, KHDRBS1, KIDINS220, KIF2A, KIT, KLF13, KLHL2, KLHL6, KPNB1, KREMEN1, LAMA4, LAMP3, LAMTOR3, LASP1, LBR, LDB2, LDHB, LDLRAD4, LIMD1, LIMD2, LMBRD1, LMO2, LPAR5, LPCAT1, LRBA, LRP12, LRPPRC, LRRFIP1, LRRK2, LSAMP, LSM5, LUC7L3, LY86, LYAR, LYSET, MACROH2A1, MAGOH, MAK16, MAML3, MANF, MAP1LC3B, MAP3K7, MAP3K8, MAP4K4, MAPKBP1, MBNL1, MCM2, MCM3, MCM4, MCM5, MCM6, MCU, MDH2, MDN1, MEAF6, MED28, MED29, MEF2C, MEMO1, MGAT3, MICAL1, MICAL2, MICOS13, MICU3, MIF, MLEC, MMGT1, MN1, MND1, MOB3A, MORC4, MPHOSPH10, MPL, MRI1, MRPL1, MRPL12, MRPL2, MRPL23, MRPL27, MRPL35, MRPL39, MRPL41, MRPL51, MRPL57, MRPL9, MRPS11, MRPS12, MRPS14, MRPS15, MRPS2, MRPS21, MRPS31, MRPS5, MRPS6, MRTO4, MSI2, MT-ATP6, MT-ATP8, MT-CO2, MT-CO3, MT-CYB, MT-ND1, MT-ND2, MT-ND3, MT-ND4, MT-ND4L, MT-ND5, MT-ND6, MTA3, MTF2, MTMR1, MTMR10, MTMR4, MTOR, MTPAP, MYCBP, MYCBP2, MYH9, MYL12A, MYL12B, MYO18B, MYO1C, MYO5A, MYZAP, N4BP2, NAA15, NAAA, NACA, NADK, NAIF1, NANS, NAP1L1, NAP1L4, NASP, NCALD, NCK1, NCOR2, NDRG3, NDST4, NDUFA1, NDUFA5, NDUFAB1, NDUFB2, NDUFB4, NDUFB5, NDUFS5, NDUFS7, NEDD8, NEK6, NEURL1, NEUROD6, NFATC1, NFKBIB, NFS1, NGFR, NHERF1, NHP2, NHS, NIP7, NKD1, NME2, NMRK2, NOL7, NOLC1, NONO, NOP14, NOP16, NOP2, NOP56, NOP58, NPM1, NPM3, NSA2, NSD2, NSMAF, NT5E, NUCKS1, NUCLEOLIN, NUDC, NUDT1, NUDT14, NUDT16L1, NUGGC, NUP210, OAT, OMG, ORAI1, OTOA, OXR1, PA2G4, PACS2, PAG1, PAK1, PAK2, PALD1, PALLD, PANK3, PARP1, PARVG, PBRM1, PCDHA6, PCMTD1, PCNA, PDAP1, PDCD11, PDCL3, PDE4D, PDS5B, PEBP1, PELO, PFDN4, PFDN5, PGK2, PGLS, PHACTR2, PHB1, PHB2, PHF3, PHRF1, PI4K2B, PIGBOS1, PIK3R1, PIK3R6, PIN4, PIP4K2A, PKIB, PLAGL1, PLD4, PLEKHO1, PLOD2, PLXNC1, PNN, POGLUT3, POLA1, POLE3, POLR2I, POLR2L, POP5, PPA1, PPA2, PPIA, PPID, PPIG, PPIH, PPIL1, PPIL4, PPM1D, PPM1G, PPP1R12A, PPP2R3A, PPP3CA, PRCP, PRDM16, PRDX1, PRKAR2A, PRKCA, PRP4K, PRPF8, PRPSAP2, PRRC2C, PSD3, PSMA1, PSMB1, PSMB2, PSMB4, PSMB5, PSME3, PSTPIP2, PTEN, PTGES3, PTMA, PTPN12, PTPN13, PTPN22, PTPN6, PTPRC, PTRH2, PUM2, PXK, PYGL, QTGAL, RAB21, RAB37, RABGGTB, RAC2, RACK1, RAD51B, RALGAPA2, RALGAPB, RAN, RANBP1, RAP2C, RAPGEF1, RB1, RBBP4, RBBP8, RBM19, RBM22, RBM23, RBM3, RBM34, RBMXL1, RBMXL3, RBX1, RC3H1, RCL1, RCOR3, REPS2, RERE, RFC2, RFC5, RFTN1, RFTN2, RFXAP, RGS20, RGS3, RHOH, RIF1, RILPL2, RIPOR2, RNF217, RNF220, RNF223, RNPC3, ROMO1, RORA, RPL10A, RPL11, RPL12, RPL13, RPL14, RPL15, RPL17, RPL18A, RPL19, RPL21, RPL22, RPL22L1, RPL23, RPL24, RPL26L1, RPL27, RPL27A, RPL29, RPL3, RPL30, RPL31, RPL32, RPL34, RPL35, RPL35A, RPL36, RPL36AL, RPL37, RPL37A, RPL38, RPL39L, RPL4, RPL5, RPL6, RPL7, RPL7A, RPL7L1, RPL8, RPL9, RPLP0, RPLP1, RPLP2, RPS10, RPS11, RPS12, RPS13, RPS14, RPS15, RPS15A, RPS16, RPS17, RPS2, RPS20, RPS21, RPS23, RPS24, RPS26, RPS27A, RPS27L, RPS28, RPS29, RPS3, RPS3A, RPS4Y1, RPS6, RPS6KA1, RPS6KA2, RPS6KA3, RPS7, RPS8, RPSA2, RRP1B, RRP7A, RRS1, RSBN1L, RSL1D1, RSL24D1, RTF1, RUNX2, RUNX3, RUVBL1, SAE1, SALL1, SAP30L, SASH1, SASH3, SBF1, SCAF11, SCIN, SCLT1, SCML2, SDHAF4, SDHC, SDK1, SEC63, SELENOW, SEMA4D, SEPTIN2, SEPTIN6, SEPTIN7, SERBP1, SERF2, SERTAD2, SET, SETD3, SF3A2, SGCD, SH3BGRL, SH3BGRL3, SH3BP1, SH3KBP1, SH3RF1, SHANK3, SINHCAF, SIPA1L1, SIRPA, SIVA1, SKP1, SLC25A22, SLC25A3, SLC25A43, SLC25A5, SLC25A6, SLC37A4, SLC38A1, SLC44A1, SLC9A6, SLC9A7, SLCO3A1, SLIRP, SMAP1, SMARCA4, SMARCC1, SMARCE1, SMG7, SMOC2, SNRK, SNRPA1, SNRPB2, SNRPD1, SNRPD2, SNRPD3, SNRPE, SNRPF, SNRPN, SNX20, SOX4, SP3, SPAG9, SPCS3, SPECC1, SPNS3, SPRED2, SPTLC2, SREK1, SRGAP3, SRP14, SRP9, SRSF1, SRSF10, SRSF3, SSB, SSBP1, SSBP2, SSBP3, SSBP4, SSH1, ST18, ST7, STAG3, STIM2, STK17B, STK38, STMN1, SUB1, SUCO, SULF2, SUMO1, SUMO2, SUPT3H, SUPT4H1, SURF6, SWAP70, SYF2, SYK, SYNCRIP, SYNGR3, SYT1, SYTL2, TAF2, TAGAP, TAMALIN, TARP, TBL1X, TCF20, TCF3, TCOF1, TCP1, TCP11L1, TES, TET1, TEX10, TFAM, TFRC, TGFB1, TGFBR2, THAP8, TIMM10, TIMM8A, TIPE1, TLE5, TLK1, TLN1, TMCC3, TMED8, TMEM131L, TMEM165, TMEM47, TMEM64, TMEM87A, TNFRSF18, TNFRSF4, TNFSF11, TNNT3, TOMM20, TOMM22, TOMM5, TOMM6, TOMM70, TOP2B, TP53INP1, TPI1, TPM1, TPT1, TRAF1, TRAF5, TRAF6, TRDMT1, TRIB2, TRIO, TRPS1, TSHZ3, TSPAN4, TSPAN8, TTC14, TTLL11, TTLL13, TUBA1C, U2AF1, UBA52, UBAC2, UBB, UBE2E1, UBE2E3, UBE2G2, UBE2Q1, UBR7, UBTF, UCHL3, UGDH, UNC13D, UNG, UPRT, UQCR10, UQCR11, UQCRB, UQCRC1, UQCRHL, URM1, USB1, USP1, USP10, UTP11, UTP18, UTP20, VAMP4, VCAM1, VDAC2, VEGFC, VIM, VIPR1, VOPP1, VPS29, VPS39, WBP11, WBP1L, WDFY4, WDR3, WDR43, WDR53, WIPF1, WNK1, YBX1, YPEL1, YTHDC1, YWHAB, YWHAE, ZBED4, ZBTB46, ZC3H12D, ZC3H13, ZC3H15, ZCCHC10, ZCCHC7, ZEB1, ZFPM2, ZMAT2, ZMIZ1, ZMYND11, ZMYND8, ZNF207, ZNF462, ZNF516, ZNF593, ZNF608, ZNHIT3, ZNRF1, ZNRF2
